Gene lists read by software from the paper's tables and supplementary files (Rummagene). Names were converted to human gene symbols, whatever the organism studied; row order is not kept.

Genes (201): ABI3BP ACTA2 ADAM12 ANPEP APLP1 AREG BASP1 BDNF BGN BMP1 CADM1 CALD1 CALU CAP2 CAPG CCN1 CCN2 CD44 CD59 CDH11 CDH2 CDH6 COL11A1 COL12A1 COL16A1 COL1A1 COL1A2 COL3A1 COL4A1 COL4A2 COL5A1 COL5A2 COL5A3 COL6A2 COL6A3 COL7A1 COL8A2 COLGALT1 COMP COPA CRLF1 CRYGD CTHRC1 CXCL1 CXCL12 CXCL6 CXCL8 DAB2 DCN DKK1 DPYSL3 DST ECM1 ECM2 EDIL3 EFEMP2 ELN EMP3 ENO2 FAP FAS FBLN1 FBLN2 FBLN5 FBN1 FBN2 FERMT2 FGF2 FLNA FMOD FN1 FOXC2 FSTL1 FSTL3 FUCA1 FZD8 GADD45A GADD45B GAS1 GEM GJA1 GLIPR1 GPC1 GPX7 GREM1 HTRA1 ID2 IGFBP2 IGFBP3 IGFBP4 IL15 IL32 IL6 INHBA ITGA2 ITGA5 ITGAV ITGB1 ITGB3 ITGB5 JUN LAMA1 LAMA2 LAMA3 LAMC1 LAMC2 LGALS1 LOX LOXL1 LOXL2 LRP1 LRRC15 LUM MAGEE1 MATN2 MATN3 MCM7 MEST MFAP5 MGP MMP1 MMP14 MMP2 MMP3 MSX1 MXRA5 MYL9 MYLK NID2 NNMT NOTCH2 NT5E NTM OXTR P3H1 PCOLCE PCOLCE2 PDGFRB PDLIM4 PFN2 PLAUR PLOD1 PLOD2 PLOD3 PMEPA1 PMP22 POSTN PPIB PRRX1 PRSS2 PTHLH PTX3 PVR QSOX1 RGS4 RHOB SAT1 SCG2 SDC1 SDC4 SERPINE1 SERPINE2 SERPINH1 SFRP1 SFRP4 SGCB SGCD SGCG SLC6A8 SLIT2 SLIT3 SNAI2 SNTB1 SPARC SPOCK1 SPP1 TAGLN TFPI2 TGFB1 TGFBI TGFBR3 TGM2 THBS1 THBS2 THY1 TIMP1 TIMP3 TNC TNFAIP3 TNFRSF11B TNFRSF12A TPM1 TPM2 TPM4 VCAM1 VCAN VEGFA VEGFC VIM WIPF1 WNT5A
Column: 13046_2026_3752_MOESM5_ESM.xlsx-Figure_3-Unnamed_54

Paper: PMC13474713
